Source: Rummagene, which extracts columns of genes from supplementary tables. Genes are given as human symbols even where the study used another organism, and not in the table's order.

Genes (669): AADAC, ACADS, ACTG2, ADAM8, ADAMTS14, ADAMTS15, ADAMTS5, ADAMTS7, ADAMTS9, ADCY1, ADD2, ADGRA3, ADGRL3, ADM, ADPRHL1, ADRA1D, AFAP1L1, AFF2, AGTR1, AK4, AK5, AKAP3, AKR1C2, ALDOC, ALOX15B, ALOX5AP, AMOT, AMPH, ANG, ANGPT1, ANGPT2, ANGPTL2, ANGPTL4, ANK3, ANKRD1, ANKRD37, ANO4, AOX1, APBA1, APCDD1, APOE, ARAP2, ARFGEF3, ARG2, ARHGAP36, ARHGAP45, ARMC9, ART4, ASCL2, ATP1B2, ATP2B1, ATP8A1, ATP8A2, ATP8B3, ATRNL1, AUTS2, BAALC, BACH2, BAIAP2L1, BAIAP3, BCL11A, BCL9, BEX4, BHLHE40, BICC1, BICDL2, BMP2, BMP4, BMPR1B, BNIP3, C11orf65, C11orf96, C14orf132, C17orf114, C1QL2, C1orf115, C2orf72, C3AR1, C3orf80, C5orf46, CA9, CACNA1G, CADPS, CALB2, CALHM6, CAMK1G, CBLN2, CBX2, CCDC102B, CCDC152, CCL2, CCL26, CCL28, CCL7, CCN3, CCN4, CCND2, CD24, CD69, CDA, CDH11, CDH15, CDH18, CDH23, CDK18, CFAP96, CGA, CHI3L2, CHRNA9, CHST2, CILP, CILP2, CKB, CKMT2, CLDN7, CLDND2, CMPK2, COL11A1, COL14A1, COL16A1, COL24A1, COXFA4L2, CPE, CPEB1, CPNE7, CRHBP, CRISPLD1, CRMP1, CRYAB, CSMD2, CSRNP3, CTSK, CTTNBP2, CXCL10, CXCL2, CXCL5, CXCR4, CYP1B1, CYP2S1, DACT3, DAW1, DCLK1, DENND2C, DEPP1, DGAT2, DHRS3, DIO2, DIRAS3, DKK2, DLK1, DNAH11, DNER, DNM1, DPPA4, DRAXIN, DSP, DTNA, DUSP2, EDA2R, EDDM13, EDN1, EDN2, EDNRA, EDNRB, EEF1A2, EFS, EGLN3, ELAVL2, ELFN1, ELN, EMB, EMCN, EN1, ENO2, ENOX1, ENPP1, ENTHD1, EPHA5, EPHA7, EPHB6, EPSTI1, ERFE, ERRFI1, ESX1, F10, F11R, F3, FAM13C, FAM171B, FAM174B, FAM227A, FAM43A, FAT3, FBLN1, FBLN7, FGD4, FGF23, FGF7, FGG, FHOD3, FLVCR2, FMOD, FOXF2, FOXG1, FOXQ1, FRAS1, FRMD5, FSTL3, FZD1, GABBR2, GABRA3, GABRA5, GADD45B, GAL, GAL3ST1, GALK1, GALNT15, GAP43, GASK1B, GATA3, GBP4, GCNT1, GDF6, GDF7, GEM, GJB2, GLT8D2, GPAT3, GPM6B, GPNMB, GPR143, GPR157, GREM2, GRIN2A, GUCY1A1, GUCY1A2, GUCY1B1, GYS1, H2BC8, H3C10, HAPLN1, HELZ2, HERC5, HES2, HHIP, HIF3A, HILPDA, HLA-DPA1, HLA-G, HMCN1, HOXB3, HSBP1L1, HSD3B7, HTR7, HUNK, ICAM3, ICAM5, ID2, ID4, IFI44, IFI44L, IFIH1, IFIT1, IFIT2, IFIT3, IFNLR1, IGDCC4, IL16, IL17RD, IL1A, IL1B, IL1R2, IL33R, IL4I1, INHBB, IP6K3, IRX1, ISG15, ISLR, ISM2, ITGA11, ITGA5, ITGB8, ITPKB, ITPKC, JAKMIP2, JMY, KALRN, KANK3, KANK4, KANSL1L, KCNA1, KCNAB3, KCNC4, KCND2, KCNG1, KCNJ8, KCNK1, KDR, KHDRBS3, KIAA1217, KIAA1549, KIF26A, KIF26B, KISS1R, KITLG, KLHL26, KRT8, L1CAM, LAMA2, LCTL, LDB2, LDLR, LEP, LGALS9, LMCD1, LONRF2, LOX, LOXL2, LOXL3, LOXL4, LPAR3, LPAR6, LRATD1, LRFN5, LRG1, LRP4, LRRC2, LRRC32, LRRC4C, LRRTM2, LSAMP, LUM, LURAP1L, LUZP2, MAB21L2, MACROH2A2, MAFB, MAN1A1, MAOA, MAP2K6, MAST1, MCRIP2, MEDAG, MEGF10, MEI1, MEIS1, MELTF, MEST, METTL26, MEX3A, MFAP3L, MFAP4, MFAP5, MMP1, MMP11, MMP13, MMP16, MMP2, MMP9, MMRN2, MN1, MPP2, MSI1, MSX1, MT1A, MT1E, MT1M, MT1X, MT2A, MT3, MX1, MX2, MXRA5, MXRA8, MYADM, MYORG, N4BP3, NAGS, NCAM1, NDN, NDRG1, NEDD9, NEO1, NETO1, NFATC4, NFKBIE, NGEF, NGFR, NHS, NINL, NKAPL, NKD1, NOG, NOL3, NOTUM, NOVA2, NR4A2, NR4A3, NR5A2, NRG1, NXPH4, OAS1, OAS2, OAS3, OASL, OLAH, OLFM2, OLFML2B, OLR1, ORC1, OSBPL3, OSCAR, OTOF, PARP9, PBX4, PCDH1, PCDH10, PCDH17, PCDH18, PCDH7, PCDHGA10, PCDHGB7, PCSK5, PDE1A, PDE2A, PDE7B, PDZRN3, PER1, PF4, PFKFB2, PI15, PI3, PIEZO2, PITX2, PKP2, PLCL2, PLEKHG1, PLK2, PLPP3, PLXDC2, PLXNA4, PMEPA1, PNCK, PNMA6A, POSTN, POU2F2, PPFIA2, PPL, PPP1R14C, PPP1R3G, PPP2R2C, PRDM16, PRG4, PROC, PROX1, PRR16, PRR4, PRRX1, PRRX2, PRSS16, PRSS22, PRXL2A, PTGFRN, PTGIS, PTGS1, PTHLH, PTK2B, PTN, PTPN13, PTPRD, PTPRF, PTPRH, PWWP3B, PYGL, RAB20, RAB27B, RAB6B, RAB7B, RAB9B, RAC3, RAPGEF4, RARB, RASEF, RASGEF1A, RCSD1, RERG, RFTN2, RFX8, RGMA, RGS1, RGS16, RGS5, RHBDF2, RHBDL2, RHCG, RHOJ, RIGI, RIPK4, RIPOR2, RIPOR3, RND3, RNF112, RNF144A, RNF227, RORA, RRAGD, RRAS, RSAD2, RSPH9, RTP4, RUNX1T1, SAA1, SAA2, SACK1A, SALL1, SAMD9, SAMD9L, SATB1, SATB2, SCN2A, SEC14L2, SELENOP, SEMA5A, SERPINE1, SERPINF1, SERTAD4, SESN3, SFMBT2, SGCD, SHC4, SLA, SLAMF8, SLC13A3, SLC16A6, SLC1A3, SLC2A3, SLC2A5, SLC38A5, SLC5A3, SLC6A8, SLC7A8, SLCO2A1, SLIT2, SLPI, SMAD1, SMAD6, SMO, SNCAIP, SNX30, SOD3, SORBS1, SOX11, SPAG4, SPEG, SPINK1, SPP1, ST8SIA1, ST8SIA4, STAT1, SULF1, SULF2, SULT1B1, SULT1E1, SVIL, SYNGR3, SYNPO, SYNPO2, SYT1, SYT14, SYT5, SYT7, SYTL3, SYTL5, TAMALIN, TBX2, TBX21, TCAF2, TCEA3, TCEAL7, TCF4, TCF7, TDO2, TENM3, TESMIN, TG, TGFB2, TGFB3, TGFBR3L, THBS4, THSD7A, TIPE3, TLR2, TMEFF2, TMEM108, TMEM116, TMEM117, TMEM119, TMEM130, TMEM132D, TMEM144, TMEM150C, TMEM169, TMEM200C, TMEM26, TMEM52B, TMEM74B, TMEM86A, TMEM91, TMOD1, TMSB15A, TNFAIP6, TNFRSF11B, TNFRSF21, TNFSF10, TNFSF11, TNNT1, TOX2, TP53INP1, TPBGL, TPD52, TRAF1, TREM1, TRHDE, TRIL, TRO, TRPA1, TSC22D1, TSC22D3, TSPAN11, TSPAN13, UNC5C, VASH2, VAV3, VCAM1, VCAN, VEGFD, VSIR, VSNL1, VSTM2L, VSTM4, WDR31, WNK4, WNT11, WNT7B, WSCD1, XAF1, XIRP1, ZBTB16, ZC4H2, ZCCHC12, ZCCHC14, ZFP14, ZFTA, ZIC1, ZNF296, ZNF365, ZNF385D, ZNF503, ZNF516, ZNF521, ZNF560, ZNF608, ZNF711, ZNF804A, ZNF853, ZP1, ZSCAN2, ZSWIM4
Column: DataSheet_2.xlsx-DEGs___Neisseria_infection-Ensembl_ID
Caption: 5.6 and 396 genes were significantly downregulated (log2FC -1.0 to -6.9) (Figure 4A and **Supplementary Data Sheet 2**)  Click here for additional data file

Genes (668): AADAC, ACADS, ACTG2, ADAM8, ADAMTS14, ADAMTS15, ADAMTS5, ADAMTS7, ADAMTS9, ADCY1, ADD2, ADGRA3, ADGRL3, ADM, ADPRHL1, ADRA1D, AFAP1L1, AFF2, AGTR1, AK4, AK5, AKAP3, AKR1C2, ALDOC, ALOX15B, ALOX5AP, AMOT, AMPH, ANG, ANGPT1, ANGPT2, ANGPTL2, ANGPTL4, ANK3, ANKRD1, ANKRD37, ANO4, AOX1, APBA1, APCDD1, APOE, ARAP2, ARFGEF3, ARG2, ARHGAP36, ARHGAP45, ARMC9, ART4, ASCL2, ATP1B2, ATP2B1, ATP8A1, ATP8A2, ATP8B3, ATRNL1, AUTS2, BAALC, BACH2, BAIAP2L1, BAIAP3, BCL11A, BCL9, BEX4, BHLHE40, BICC1, BICDL2, BMP2, BMP4, BMPR1B, BNIP3, C11orf65, C11orf96, C14orf132, C1QL2, C1orf115, C2orf72, C3AR1, C3orf80, C5orf46, CA9, CACNA1G, CADPS, CALB2, CALHM6, CAMK1G, CBLN2, CBX2, CCDC102B, CCDC152, CCL2, CCL26, CCL28, CCL7, CCN4, CCND2, CD24, CD69, CDA, CDH11, CDH15, CDH18, CDH23, CDK18, CFAP96, CGA, CHI3L2, CHRNA9, CHST2, CILP, CILP2, CKB, CKMT2, CLDN7, CLDND2, CMPK2, COL11A1, COL14A1, COL16A1, COL24A1, COXFA4L2, CPE, CPEB1, CPNE7, CRHBP, CRISPLD1, CRMP1, CRYAB, CSMD2, CSRNP3, CTSK, CTTNBP2, CXCL10, CXCL2, CXCL5, CXCR4, CYP1B1, CYP2S1, DACT3, DAW1, DCLK1, DENND2C, DEPP1, DGAT2, DHRS3, DIO2, DIRAS3, DKK2, DLK1, DNAH11, DNER, DNM1, DPPA4, DRAXIN, DSP, DTNA, DUSP2, EDA2R, EDDM13, EDN1, EDN2, EDNRA, EDNRB, EEF1A2, EFS, EGLN3, ELAVL2, ELFN1, ELN, EMB, EMCN, EN1, ENO2, ENOX1, ENPP1, ENTHD1, EPHA5, EPHA7, EPHB6, EPSTI1, ERFE, ERRFI1, ESX1, F10, F11R, F3, FAM13C, FAM171B, FAM174B, FAM227A, FAM43A, FAT3, FBLN1, FBLN7, FGD4, FGF23, FGF7, FGG, FHOD3, FLVCR2, FMOD, FOXF2, FOXG1, FOXQ1, FRAS1, FRMD5, FSTL3, FZD1, GABBR2, GABRA3, GABRA5, GADD45B, GAL, GAL3ST1, GALK1, GALNT15, GAP43, GASK1B, GATA3, GBP4, GCNT1, GDF6, GDF7, GEM, GJB2, GLT8D2, GPAT3, GPM6B, GPNMB, GPR143, GPR157, GREM2, GRIN2A, GUCY1A1, GUCY1A2, GUCY1B1, GYS1, H3C10, H3C4, HAPLN1, HELZ2, HERC5, HES2, HHIP, HIF3A, HILPDA, HLA-DPA1, HLA-G, HMCN1, HOXB3, HSBP1L1, HSD3B7, HTR7, HUNK, ICAM3, ICAM5, ID2, ID4, IFI44, IFI44L, IFIH1, IFIT1, IFIT2, IFIT3, IFNLR1, IGDCC4, IGSF9B, IL16, IL17RD, IL1A, IL1B, IL1R2, IL33R, IL4I1, INHBB, IP6K3, IRX1, ISG15, ISLR, ISM2, ITGA11, ITGA5, ITGB8, ITPKB, ITPKC, JAKMIP2, JMY, KALRN, KANK3, KANK4, KANSL1L, KCNA1, KCNAB3, KCNC4, KCND2, KCNG1, KCNJ8, KCNK1, KDR, KHDRBS3, KIAA1217, KIAA1549, KIF26A, KIF26B, KISS1R, KITLG, KLHL26, KRT8, L1CAM, LAMA2, LCTL, LDB2, LDLR, LEP, LGALS9, LMCD1, LONRF2, LOX, LOXL2, LOXL3, LOXL4, LPAR3, LPAR6, LRATD1, LRFN5, LRG1, LRP4, LRRC2, LRRC32, LRRC4C, LRRTM2, LSAMP, LUM, LURAP1L, LUZP2, MAB21L2, MACROH2A2, MAFB, MAN1A1, MAOA, MAP2K6, MAST1, MCRIP2, MEDAG, MEGF10, MEI1, MEIS1, MELTF, MEST, METTL26, MEX3A, MFAP3L, MFAP4, MFAP5, MMP1, MMP11, MMP13, MMP16, MMP2, MMP9, MMRN2, MN1, MPP2, MSI1, MSX1, MT1A, MT1E, MT1M, MT1X, MT2A, MT3, MX1, MX2, MXRA5, MXRA8, MYADM, MYORG, N4BP3, NAGS, NCAM1, NCOR2, NDN, NDRG1, NEDD9, NEO1, NETO1, NFATC4, NFKBIE, NGEF, NGFR, NHS, NINL, NKAPL, NKD1, NOG, NOL3, NOTUM, NOVA2, NR4A2, NR4A3, NR5A2, NRG1, NXPH4, OAS1, OAS2, OAS3, OASL, OLAH, OLFM2, OLFML2B, OLR1, ORC1, OSBPL3, OSCAR, OTOF, PARP9, PBX4, PCDH1, PCDH10, PCDH17, PCDH18, PCDH7, PCDHGA10, PCDHGB7, PCSK5, PDE1A, PDE2A, PDE7B, PDZRN3, PER1, PF4, PFKFB2, PI15, PI3, PIEZO2, PITX2, PKP2, PLCL2, PLEKHG1, PLK2, PLPP3, PLXDC2, PLXNA4, PMEPA1, PNCK, PNMA6A, POSTN, POU2F2, PPFIA2, PPL, PPP1R14C, PPP1R3G, PPP2R2C, PRDM16, PRG4, PROC, PROX1, PRR16, PRR4, PRRX1, PRRX2, PRSS16, PRSS22, PRXL2A, PTGFRN, PTGIS, PTGS1, PTHLH, PTK2B, PTN, PTPN13, PTPRD, PTPRF, PTPRH, PWWP3B, PYGL, RAB20, RAB27B, RAB6B, RAB7B, RAB9B, RAC3, RAPGEF4, RARB, RASEF, RASGEF1A, RCSD1, RERG, RFTN2, RFX8, RGMA, RGS1, RGS16, RGS5, RHBDF2, RHBDL2, RHCG, RHOJ, RIGI, RIPK4, RIPOR2, RIPOR3, RND3, RNF112, RNF144A, RORA, RRAGD, RRAS, RSAD2, RSPH9, RTP4, RUNX1T1, SAA1, SAA2, SACK1A, SALL1, SAMD9, SAMD9L, SATB1, SATB2, SCN2A, SEC14L2, SELENOP, SEMA5A, SERPINE1, SERPINF1, SERTAD4, SESN3, SFMBT2, SGCD, SHC4, SLA, SLAMF8, SLC13A3, SLC16A6, SLC1A3, SLC2A3, SLC2A5, SLC38A5, SLC5A3, SLC6A8, SLC7A8, SLCO2A1, SLIT2, SLPI, SMAD1, SMAD6, SMO, SNCAIP, SNX30, SOD3, SORBS1, SOX11, SPAG4, SPEG, SPINK1, SPP1, ST8SIA1, ST8SIA4, STAT1, SULF1, SULF2, SULT1B1, SULT1E1, SVIL, SYNGR3, SYNPO, SYNPO2, SYT1, SYT14, SYT5, SYT7, SYTL3, SYTL5, TAMALIN, TBX2, TBX21, TCAF2, TCEA3, TCEAL7, TCF4, TCF7, TDO2, TENM3, TESMIN, TG, TGFB2, TGFB3, TGFBR3L, THBS4, THSD7A, TIPE3, TLR2, TMEFF2, TMEM108, TMEM116, TMEM117, TMEM119, TMEM130, TMEM132D, TMEM144, TMEM150C, TMEM169, TMEM200C, TMEM26, TMEM52B, TMEM74B, TMEM86A, TMEM91, TMOD1, TMSB15A, TNFAIP6, TNFRSF11B, TNFRSF21, TNFSF10, TNFSF11, TNNT1, TOX2, TP53INP1, TPBGL, TPD52, TRAF1, TREM1, TRHDE, TRIL, TRO, TRPA1, TSC22D1, TSC22D3, TSPAN11, TSPAN13, UNC5C, VASH2, VAV3, VCAM1, VCAN, VEGFD, VSIR, VSNL1, VSTM2L, VSTM4, WDR31, WNK4, WNT11, WNT7B, WSCD1, XAF1, XIRP1, ZBTB16, ZC4H2, ZCCHC12, ZCCHC14, ZFP14, ZFTA, ZIC1, ZNF296, ZNF365, ZNF385D, ZNF503, ZNF516, ZNF521, ZNF560, ZNF608, ZNF711, ZNF804A, ZNF853, ZP1, ZSCAN2, ZSWIM4
Column: DataSheet_2.xlsx-DEGs___Neisseria_infection-gene_name
Caption: 5.6 and 396 genes were significantly downregulated (log2FC -1.0 to -6.9) (Figure 4A and **Supplementary Data Sheet 2**)  Click here for additional data file

Genes (562): AADAC, AADAT, ABCB4, ACTG2, ACTR5, ACVR2A, ADAM8, ADAMTS14, ADAMTS3, ADAMTS4, ADAMTS5, ADCY1, ADD2, ADGRA3, ADGRL3, ADM, ADM2, ADPRHL1, AFF2, AK4, AKR1C2, ALOX15B, ALOXE3, AMPH, ANG, ANGPT1, ANGPT2, ANGPTL2, ANGPTL4, ANKH, ANO4, AOX1, APBA1, APBB1IP, ARFGEF3, ARG2, ARHGAP20, ARHGAP36, ART4, ASPHD1, ATP2B1, ATP6V1G2, ATP8A1, ATP8A2, ATP8B3, AUTS2, B4GALNT4, BAALC, BACH2, BAIAP2L1, BAIAP3, BCL11A, BEX4, BHLHE40, BICC1, BMP2, BMP4, BMPR1B, C14orf132, C2orf72, C3AR1, C3orf80, C5orf46, CA9, CACHD1, CACNA1C, CACNG8, CADM3, CADPS, CALB2, CALHM6, CAMK1G, CAMK4, CAPN12, CAVIN4, CCDC102B, CCDC152, CCL20, CCL26, CCL7, CCN3, CCN4, CCN5, CCND2, CD24, CDH11, CDH15, CDH18, CDH23, CFAP96, CHI3L2, CHRNA9, CHST2, CHSY3, CILP, CILP2, CKB, CLDN7, CLMB, CMPK2, COL11A1, COL14A1, COL24A1, COLEC12, CORO6, COXFA4L2, CPA4, CPE, CPEB1, CRHBP, CRLF1, CRYAB, CSMD2, CTSK, CTSV, CTTNBP2, CUTC, CXCL1, CXCL3, CXCL5, CXCL8, CYB5R2, CYP1B1, DACT3, DAW1, DDIT4L, DENND3, DES, DGAT2, DGKI, DIO2, DIRAS3, DKK2, DLK1, DMBT1, DNAH5, DNER, DNM1, DPPA4, DRAXIN, DSP, DUSP2, EDA, EDA2R, EDN2, EDNRA, EDNRB, EEF1A2, EGLN3, ELAVL2, ELFN1, ELN, EMB, EMCN, EN1, ENOX1, ENPP1, ENPP2, EPHA5, EPHB3, EPHB6, ERFE, ERRFI1, EYA1, F11R, F3, FAM124A, FAM171B, FAM180A, FAT3, FBLN1, FERMT1, FGF12, FGF23, FGG, FIGNL2, FLNC, FLVCR2, FOXF2, FOXG1, FOXQ1, FRAS1, FRMD5, FZD1, GABBR2, GABRA3, GABRA5, GADD45B, GAL3ST1, GALNT9, GAP43, GASK1B, GATA3, GCNT1, GDF6, GJB2, GLRX, GLT8D2, GOLGA8B, GPAT3, GPC2, GPM6B, GPNMB, GPR63, GREM2, GRIK2, GRIN2A, GRIP1, GUCY1A1, GUCY1A2, GUCY1B1, H2BC8, H4C5, HAPLN1, HES2, HEYL, HHIP, HIF3A, HILPDA, HMCN1, HROB, HSD3B7, ICAM5, ID4, IFI44L, IFI6, IFIH1, IFIT1, IFIT2, IFIT3, IL16, IL17RD, IL1B, IL32, IL33R, IL4I1, INHBB, ISG15, ISLR, ITGA11, ITGB3, ITGB8, ITPKB, JAKMIP2, JMY, KALRN, KANK3, KANK4, KANSL1L, KCNA1, KCNC4, KCNE4, KCNJ8, KCNK1, KCNS3, KDR, KHDRBS3, KIAA1549, KIF26B, KISS1R, L1CAM, LAMA2, LDB2, LENG8, LEP, LGALS9, LMCD1, LONRF2, LOX, LOXL2, LOXL3, LPAR3, LPO, LRAT, LRATD1, LRFN5, LRG1, LRRC4, LRRC4C, LRRN3, LRRTM2, LSAMP, LUM, LURAP1L, LUZP2, MAB21L2, MACROH2A2, MAFB, MAP2K6, MAPK10, MAPK8IP2, MATCAP1, MBNL3, MEDAG, MEGF10, MEI1, MERTK, MEST, MEX3A, MFAP4, MFAP5, MMP1, MMP13, MMP16, MMP2, MMP9, MN1, MSX1, MT1E, MT1X, MT3, MX1, MX2, MXRA5, MXRA8, NAALAD2, NAGS, NALF1, NAMPT, NCAM1, NDN, NDRG4, NEDD9, NEFM, NEO1, NETO1, NFATC4, NGEF, NHS, NHSL2, NKD1, NOD2, NOG, NOVA1, NOVA2, NOX4, NR4A2, NRG1, NRROS, NXPH4, OAS1, OLFM2, OLFML2B, OLR1, OSCAR, P4HA3, PAMR1, PARD3B, PBX4, PCDH1, PCDH10, PCDH17, PCDH18, PCDHGA10, PCDHGB7, PCSK5, PDE1A, PDE2A, PDE4C, PDE7B, PDZRN3, PER1, PF4, PFKFB2, PGAP4, PHGDH, PI3, PIEZO2, PITX2, PIWIL2, PKP2, PLA2G4D, PLCB1, PLCL2, PLEKHA7, PLEKHG1, PLEKHN1, PLK2, PLPP1, PLS1, PLXDC2, PLXNA4, PMEPA1, PNCK, PODNL1, POSTN, POU2F2, PPFIA2, PPFIBP2, PPP1R14C, PPP2R2C, PRDM16, PRG4, PROC, PROSER2, PROX1, PRR16, PRRX1, PRRX2, PRSS22, PRXL2A, PTGES, PTGFRN, PTGIS, PTGS1, PTHLH, PTN, PTPRD, PTPRF, PTPRH, PTX3, PURG, PWWP3B, RAB27B, RAB6B, RAMP1, RASEF, RASGEF1A, RASL10B, RASL12, RAVER2, RCSD1, RFTN2, RFX8, RGMA, RGS14, RGS16, RIGI, RIPOR2, RIPOR3, RND3, RNF112, RNF144A, RORB, RRAGD, RRAS, RSAD2, RUNX1T1, SAA1, SAA2, SACK1A, SALL1, SALL4, SAMD11, SATB1, SATB2, SCARA3, SCN2A, SELENOP, SEMA4D, SEMA5A, SERPINE1, SERTAD4, SESN3, SETBP1, SHC4, SLAMF8, SLC16A2, SLC1A3, SLC8A3, SLCO2A1, SLCO4A1, SLPI, SMAD1, SMO, SNCAIP, SOCS2, SOD3, SORBS1, SORCS2, SOX11, SOX4, SPACDR, SPAG4, SPINT2, SPP1, SPRY1, ST8SIA1, ST8SIA4, STK33, SULF1, SULF2, SULT1B1, SV2A, SYNGR3, SYNPO2, SYT14, SYT5, SYT7, SYTL3, SYTL5, TAGLN, TAMALIN, TBX21, TBXA2R, TCEAL7, TCF4, TCF7, TDRP, TENM3, TESMIN, TGFB2, TGFB3, THSD7A, TICAM1, TIMP3, TLR2, TMEM116, TMEM119, TMEM130, TMEM132D, TMEM140, TMEM150C, TMEM233, TMEM52B, TMEM86A, TMOD1, TMSB15A, TNFAIP6, TNFRSF11B, TNFRSF21, TNFSF10, TNNT1, TOX2, TP53INP1, TREM1, TRHDE, TRO, TRPA1, TSC22D3, TSPAN11, TUBB2B, VASH2, VAT1L, VCAN, VEGFD, VGF, VSNL1, VSTM2L, VSTM4, VWCE, WNK3, WNT7B, WSCD1, XYLT1, YPEL4, ZBTB16, ZC4H2, ZDHHC19, ZFTA, ZIC1, ZNF365, ZNF385D, ZNF503, ZNF521, ZNF608, ZNF711, ZNF804A, ZNF853, ZP1, ZSCAN2, ZSCAN23
Column: DataSheet_2.xlsx-DEGs_Borrelia_infection-Ensembl_ID
Caption: 5.6 and 396 genes were significantly downregulated (log2FC -1.0 to -6.9) (Figure 4A and **Supplementary Data Sheet 2**)  Click here for additional data file

Genes (562): AADAC, AADAT, ABCB4, ACTG2, ACTR5, ACVR2A, ADAM8, ADAMTS14, ADAMTS3, ADAMTS4, ADAMTS5, ADCY1, ADD2, ADGRA3, ADGRL3, ADM, ADM2, ADPRHL1, AFF2, AK4, AKR1C2, ALOX15B, ALOXE3, AMPH, ANG, ANGPT1, ANGPT2, ANGPTL2, ANGPTL4, ANKH, ANO4, AOX1, APBA1, APBB1IP, ARFGEF3, ARG2, ARHGAP20, ARHGAP36, ART4, ASPHD1, ATP2B1, ATP6V1G2, ATP8A1, ATP8A2, ATP8B3, AUTS2, B4GALNT4, BAALC, BACH2, BAIAP2L1, BAIAP3, BCL11A, BEX4, BHLHE40, BICC1, BMP2, BMP4, BMPR1B, C14orf132, C2orf72, C3AR1, C3orf80, C5orf46, CA9, CACHD1, CACNA1C, CACNG8, CADM3, CADPS, CALB2, CALHM6, CAMK1G, CAMK4, CAPN12, CAVIN4, CCDC102B, CCDC152, CCL20, CCL26, CCL7, CCN4, CCN5, CCND2, CD24, CDH11, CDH15, CDH18, CDH23, CFAP96, CHI3L2, CHRNA9, CHST2, CHSY3, CILP, CILP2, CKB, CLDN7, CLMB, CMPK2, COL11A1, COL14A1, COL24A1, COLEC12, CORO6, COXFA4L2, CPA4, CPE, CPEB1, CRHBP, CRLF1, CRYAB, CSMD2, CTSK, CTSV, CTTNBP2, CUTC, CXCL1, CXCL3, CXCL5, CXCL8, CYB5R2, CYP1B1, DACT3, DAW1, DDIT4L, DENND3, DES, DGAT2, DGKI, DIO2, DIRAS3, DKK2, DLK1, DMBT1, DNAH5, DNER, DNM1, DPPA4, DRAXIN, DSP, DUSP2, EDA, EDA2R, EDN2, EDNRA, EDNRB, EEF1A2, EGLN3, ELAVL2, ELFN1, ELN, EMB, EMCN, EN1, ENOX1, ENPP1, ENPP2, EPHA5, EPHB3, EPHB6, ERFE, ERRFI1, EYA1, F11R, F3, FAM124A, FAM171B, FAM180A, FAT3, FBLN1, FERMT1, FGF12, FGF23, FGG, FIGNL2, FLNC, FLVCR2, FOXF2, FOXG1, FOXQ1, FRAS1, FRMD5, FZD1, GABBR2, GABRA3, GABRA5, GADD45B, GAL3ST1, GALNT9, GAP43, GASK1B, GATA3, GCNT1, GDF6, GJB2, GLRX, GLT8D2, GOLGA8B, GPAT3, GPC2, GPM6B, GPNMB, GPR63, GREM2, GRIK2, GRIN2A, GRIP1, GUCY1A1, GUCY1A2, GUCY1B1, H3C4, H4C5, HAPLN1, HES2, HEYL, HHIP, HIF3A, HILPDA, HMCN1, HROB, HSD3B7, ICAM5, ID4, IFI44L, IFI6, IFIH1, IFIT1, IFIT2, IFIT3, IL16, IL17RD, IL1B, IL32, IL33R, IL4I1, INHBB, ISG15, ISLR, ITGA11, ITGB3, ITGB8, ITPKB, JAKMIP2, JMY, KALRN, KANK3, KANK4, KANSL1L, KCNA1, KCNC4, KCNE4, KCNJ8, KCNK1, KCNS3, KDR, KHDRBS3, KIAA1549, KIF26B, KISS1R, L1CAM, LAMA2, LDB2, LENG8, LEP, LGALS9, LMCD1, LONRF2, LOX, LOXL2, LOXL3, LPAR3, LPO, LRAT, LRATD1, LRFN5, LRG1, LRRC4, LRRC4C, LRRN3, LRRTM2, LSAMP, LUM, LURAP1L, LUZP2, MAB21L2, MACROH2A2, MAFB, MAP2K6, MAPK10, MAPK8IP2, MATCAP1, MBNL3, MEDAG, MEGF10, MEI1, MERTK, MEST, MEX3A, MFAP4, MFAP5, MMP1, MMP13, MMP16, MMP2, MMP9, MN1, MSX1, MT1E, MT1X, MT3, MX1, MX2, MXRA5, MXRA8, NAALAD2, NAGS, NALF1, NAMPT, NCAM1, NDN, NDRG4, NEDD9, NEFM, NEO1, NETO1, NFATC4, NGEF, NHS, NHSL2, NKD1, NOD2, NOG, NOVA1, NOVA2, NOX4, NR4A2, NRG1, NRROS, NXPH4, OAS1, OLFM2, OLFML2B, OLR1, OSCAR, P4HA3, PAMR1, PARD3B, PBX4, PCDH1, PCDH10, PCDH17, PCDH18, PCDHGA10, PCDHGB7, PCSK5, PDE10A, PDE1A, PDE2A, PDE4C, PDE7B, PDZRN3, PER1, PF4, PFKFB2, PGAP4, PHGDH, PI3, PIEZO2, PITX2, PIWIL2, PKP2, PLA2G4D, PLCB1, PLCL2, PLEKHA7, PLEKHG1, PLEKHN1, PLK2, PLPP1, PLS1, PLXDC2, PLXNA4, PMEPA1, PNCK, PODNL1, POSTN, POU2F2, PPFIA2, PPFIBP2, PPP1R14C, PPP2R2C, PRDM16, PRG4, PROC, PROSER2, PROX1, PRR16, PRRX1, PRRX2, PRSS22, PRXL2A, PTGES, PTGFRN, PTGIS, PTGS1, PTHLH, PTN, PTPRD, PTPRF, PTPRH, PTX3, PURG, PWWP3B, RAB27B, RAB6B, RAMP1, RASEF, RASGEF1A, RASL10B, RASL12, RAVER2, RCSD1, RFTN2, RFX8, RGMA, RGS14, RGS16, RIGI, RIPOR2, RIPOR3, RND3, RNF112, RNF144A, RORB, RRAGD, RRAS, RSAD2, RUNX1T1, SAA1, SAA2, SACK1A, SALL1, SALL4, SAMD11, SATB1, SATB2, SCARA3, SCN2A, SELENOP, SEMA4D, SEMA5A, SERPINE1, SERTAD4, SESN3, SETBP1, SHC4, SLAMF8, SLC16A2, SLC1A3, SLC8A3, SLCO2A1, SLCO4A1, SLPI, SMAD1, SMO, SNCAIP, SOCS2, SOD3, SORBS1, SORCS2, SOX11, SOX4, SPACDR, SPAG4, SPINT2, SPP1, SPRY1, ST8SIA1, ST8SIA4, STK33, SULF1, SULF2, SULT1B1, SV2A, SYNGR3, SYNPO2, SYT14, SYT5, SYT7, SYTL3, SYTL5, TAGLN, TAMALIN, TBX21, TBXA2R, TCEAL7, TCF4, TCF7, TDRP, TENM3, TESMIN, TGFB2, TGFB3, THSD7A, TICAM1, TIMP3, TLR2, TMEM116, TMEM119, TMEM130, TMEM132D, TMEM140, TMEM150C, TMEM233, TMEM52B, TMEM86A, TMOD1, TMSB15A, TNFAIP6, TNFRSF11B, TNFRSF21, TNFSF10, TNNT1, TOX2, TP53INP1, TREM1, TRHDE, TRO, TRPA1, TSC22D3, TSPAN11, TUBB2B, VASH2, VAT1L, VCAN, VEGFD, VGF, VSNL1, VSTM2L, VSTM4, VWCE, WNK3, WNT7B, WSCD1, XYLT1, YPEL4, ZBTB16, ZC4H2, ZDHHC19, ZFTA, ZIC1, ZNF365, ZNF385D, ZNF503, ZNF521, ZNF608, ZNF711, ZNF804A, ZNF853, ZP1, ZSCAN2, ZSCAN23
Column: DataSheet_2.xlsx-DEGs_Borrelia_infection-gene_name
Caption: 5.6 and 396 genes were significantly downregulated (log2FC -1.0 to -6.9) (Figure 4A and **Supplementary Data Sheet 2**)  Click here for additional data file

Genes (278): ADAMTS14, ADAMTS5, ADCY1, ADD2, ADGRA3, ADGRL3, AFF2, AKR1C2, AMPH, ANGPT1, ANGPT2, ANGPTL2, APBA1, ARHGAP36, ATP2B1, ATP8A1, ATP8A2, AUTS2, BAALC, BACH2, BCL11A, BEX4, BICC1, BMP2, BMP4, BMPR1B, C14orf132, C3AR1, C3orf80, CADPS, CAMK1G, CCDC102B, CCDC152, CCL7, CCN3, CD24, CDH11, CDH18, CDH23, CMPK2, COL11A1, COL14A1, COL24A1, CPE, CPEB1, CSMD2, CTSK, CTTNBP2, DACT3, DIO2, DKK2, DLK1, DNM1, DPPA4, DRAXIN, DSP, EDA2R, EDNRA, EDNRB, ELAVL2, ELFN1, ELN, EMB, EMCN, EN1, ENOX1, ENPP1, EPHA5, EPHB6, FAM171B, FAT3, FBLN1, FOXF2, FOXG1, FOXQ1, FRAS1, FRMD5, FZD1, GABRA3, GABRA5, GAP43, GASK1B, GATA3, GLT8D2, GPAT3, GPM6B, GPNMB, GREM2, GRIN2A, GUCY1A1, GUCY1A2, GUCY1B1, HAPLN1, HHIP, HMCN1, ID4, IFI44L, IFIH1, IFIT1, IFIT2, IFIT3, IL16, IL17RD, IL1B, IL4I1, ISG15, ISLR, ITGA11, ITGB8, ITPKB, JAKMIP2, JMY, KALRN, KANK4, KANSL1L, KCNA1, KCNJ8, KCNK1, KDR, KHDRBS3, KIAA1549, KIF26B, LAMA2, LDB2, LGALS9, LONRF2, LPAR3, LRATD1, LRFN5, LRRC4C, LRRTM2, LSAMP, LUM, LURAP1L, LUZP2, MAB21L2, MACROH2A2, MAFB, MAP2K6, MEGF10, MEX3A, MFAP4, MMP13, MMP16, MMP2, MN1, MSX1, MX1, MX2, MXRA5, MXRA8, NCAM1, NDN, NEO1, NETO1, NFATC4, NHS, NKD1, NOVA2, NR4A2, NRG1, OAS1, OLFM2, OLFML2B, OLR1, PCDH1, PCDH10, PCDH17, PCDH18, PCDHGA10, PCDHGB7, PCSK5, PDE1A, PDE7B, PDZRN3, PFKFB2, PIEZO2, PITX2, PLCL2, PLEKHG1, PLK2, PLXDC2, PLXNA4, PMEPA1, POSTN, POU2F2, PPFIA2, PRDM16, PROC, PROX1, PRR16, PRRX1, PRRX2, PRSS22, PRXL2A, PTGFRN, PTHLH, PTN, PTPRD, PWWP3B, RAB27B, RASEF, RFTN2, RFX8, RGMA, RGS16, RIGI, RIPOR3, RND3, RNF112, RNF144A, RSAD2, RUNX1T1, SALL1, SATB1, SATB2, SCN2A, SELENOP, SEMA5A, SERTAD4, SESN3, SHC4, SLC1A3, SMAD1, SMO, SNCAIP, SOD3, SOX11, ST8SIA1, ST8SIA4, SULF1, SULF2, SYNPO2, SYT14, SYT7, SYTL5, TAMALIN, TCEAL7, TCF4, TCF7, TENM3, TGFB2, TGFB3, THSD7A, TMEM119, TMEM130, TMEM132D, TMEM150C, TMEM52B, TMEM86A, TMSB15A, TNFAIP6, TNFRSF11B, TNFRSF21, TNFSF10, TP53INP1, TRHDE, TRO, TRPA1, TSPAN11, VASH2, VCAN, VEGFD, VSNL1, VSTM4, WNT7B, ZC4H2, ZFTA, ZIC1, ZNF365, ZNF385D, ZNF503, ZNF521, ZNF608, ZNF711, ZNF804A, ZNF853, ZSCAN2
Column: DataSheet_3.xlsx-Relationship_between_DEGs-Unnamed_1
Caption: downregulated during Neisseria and Borrelia infection was 157 and 97, respectively (Figure 4B and **Supplementary Data Sheet 3**)  Click here for additional data file

Paper: PMC10766361 (part 1 of 2)
